Paper: PMC5341331
Source: Rummagene, which extracts columns of genes from supplementary tables. Genes are given as human symbols even where the study used another organism, and not in the table's order.

Column: oncotarget-07-86999.nxml--Gene_symbol
Caption: and growth, GTPase activity, and cell surface receptor signaling (Figure 4D), and included CD63, CD8**1**  Common cancer proteins associated with vesicle secretionANXA2ARF4BSGCD59CD81HLA-AHRASHSPA1BHSPB1ITGB1LGALS3BPMYL3MYL6NME2NRASRAB5CRAB7ARAC1RALBRAP1BRHOASEC22BTAGLN2UBE2D3VAMP3
Genes (25): RHOA, TAGLN2, RAP1B, UBE2D3, SEC22B, ANXA2, ARF4, NME2, CD81, RAB7A, RAB5C, HSPB1, HRAS, RALB, MYL3, ITGB1, VAMP3, BSG, RAC1, HLA-A, CD59, MYL6, LGALS3BP, HSPA1B, NRAS

Column: oncotarget-07-86999-s006.xlsx-Sheet1-Gene_name
Caption: function, including Rab proteins 1A, 2A, 5C, 6A, 7A, 8A, 10, 11B, and 14 (**Supplementary Table S5**)
Genes (47): KPNA6, PDCD6IP, ARF4, ATP5F1B, RPL11, GNAI3, NPM1, VPS29, RAC1, HSP90AB1, RAB14, RAB8A, RAB2A, RAB11B, MYH9, RAB1A, MVP, CD81, CLTA, EZR, NME2, VAMP3, CAP1, HSPA8, EIF5A, RAB5C, FLNB, GDI2, SEC22B, RAB7A, RPL23, CLTC, TLN1, RAB10, CDC42, KPNB1, YWHAZ, RAN, RAB6A, COPZ1, TFRC, NRAS, FLNA, HRAS, VCP, ARF6, ARF1

Column: oncotarget-07-86999-s010.xlsx-Sheet1-Unnamed_2
Caption: HCC-2993 (colon); F. NCI-H322M (lung); G. IGROV1 (ovary); and H. HOP-62 (lung). See also **Supplementary Table S9**
Genes (142): APRT, RPS3, EEF1E1, ATP5F1A, ACTC1, RPL5, HSPD1, RPLP0, RAB5C, FASN, HSP90B1, EIF4A1, RAP1B, RPS14, HLA-A, IMPDH2, TCP1, RPS5, RPS7, CCT3, PDCD6IP, RPS11, SEC22B, PSMC2, IQGAP1, CCT6A, RPS19, RAB10, CFL1, CCT5, ARHGDIA, RPLP1, GAPDH, RPL17, RPS3A, ACLY, ARF4, RAB11B, RPS16, PGK1, PSMA2, CCT4, HSP90AB1, PSMC5, MVP, ACTBL2, NRAS, CCT8, RPS15A, KPNB1, TUBB3, HSPA5, MSN, SSBP1, ARF6, EEF1A1, YWHAZ, SLC1A5, PSMC3, TUBA1C, HSPA4, DYNC1H1, LGALS3BP, VCP, RPL30, PDCD6, ANXA1, PPIA, H2BC21, PSMD3, NAP1L1, RPS8, CLIC1, CLIC4, CAPNS1, GSTP1, MDH2, PPP2R1A, ARF1, RAB2A, PSMD2, UBA1, LDHB, GNAI3, GNB4, PCBP1, MYL3, HSPB1, SNRPD1, ATIC, H4C1, RPS10, COPZ1, CCT7, RPS27A, RAB7A, TFRC, PPP1CA, PSMB2, RPL23, RAB1B, ANXA5, PRDX1, RHOA, DSTN, CD59, RPS17, CAD, TUBB8, ACTG1, HSPA6, EEF1G, HRAS, KPNA6, TUBB4B, RAB8A, P4HB, EEF2, RHOG, ARPC3, ATP5F1B, PRDX6, TLN1, RPS18, NUCLEOLIN, RAB14, NAMPT, RPLP2, PSMC1, VAMP3, GNB1, TKT, UBE2N, RPL22, H2AC18, HNRNPF, VIM, PFN1, RPS12, PHB1, CCT2, EZR

Column: oncotarget-07-86999-s003.xlsx-Venn-NCI-60_stringent_Gene_Name
Caption: molecular data [44]. Nearly 4,500 proteins were previously identified in EVs (Figure 1B and **Supplementary Table S2**)
Genes (1155): PSMC2, FH, STXBP3, ALDOA, PA2G4, FKBP1A, PTGFRN, CCT8, EIF5, SSR1, LGALS1, COMMD9, ACTR2, UBE2K, GFUS, PSMG1, VAMP8, TUBA1C, RPL13A, FIS1, ANXA2, RUVBL1, HRAS, RPL5, CCT2, ATP5PB, CALM1, DRG1, ELAVL1, ATP5F1A, TRMT112, SF3B6, RPL4, HTRA1, SRI, G6PD, HPCAL1, H4C1, RAB13, ANXA6, VPS4B, PNP, OTUB1, CHMP4B, SRP14, P4HB, NUTF2, VDAC2, EIF6, ATP5F1B, IGSF8, CD55, RAB8B, PICALM, AARS1, PRKAR1A, RBBP4, JUP, CCT5, AP2M1, EEF1E1, STOM, RPS19, GSR, ROCK2, COMMD3, NDRG1, DCTN2, EGFR, HSPD1, TIMP2, RPL32, RPL27, SNRNP200, TAX1BP3, GLIPR2, S100A13, NID1, H2AZ2, ABCE1, PSMC3, MPZL1, S100A9, APOE, CTNNA1, RTN1, COPE, G3BP1, LRPPRC, SH3GL1, GSN, RPL27A, HNRNPC, CSRP1, HUWE1, GLUD1, CD9, TSPAN6, LAMA5, TUBB3, PCBP1, NAP1L4, LOXL2, PSMB4, SERPINB6, PSMA3, LYPLA2, HNRNPM, TSG101, H3C15, FTH1, DDOST, SGTA, PSMB8, APOC3, GAPDH, HMGB1, KATNAL2, YWHAG, TXN, ATP5PD, CPNE3, PFN1, ANXA4, CDK1, BUB3, RAB8A, PARP1, PDCD10, LARS1, SEC31A, ADSS2, UGDH, LAP3, ACAT1, HNRNPA2B1, SSR4, NQO1, IMPDH2, TUBA4A, RPS20, MAPK1, CHMP2A, DNM2, RPS26, B4GALT1, RPL23A, RAB22A, NT5E, EHD4, RPS13, PRDX2, SMS, LIMS1, RPL3, PHF5A, QSOX1, EPB41L2, XRCC6, HSPB1, KPNA4, CD63, LIN7C, COPB1, LDHA, UTRN, DDX6, ELOC, CIT, CARHSP1, RPL12, TFG, PGK1, RBX1, CRYZ, PLSCR1, H3C1, TUBB8, SNRPD2, KRT2, S100A8, SLC7A1, CSE1L, PDIA6, SEC22B, PEF1, ERH, SNRPE, FARSA, SLC16A1, LDHB, ACTBL2, SNRPB, ITGA5, RPL24, WDR1, DYNC1LI1, PSMD13, H2AC6, EIF4A3, CFL2, ACTB, CAPZA2, LAMP1, ANXA1, CBX3, PGM1, VASP, HSPH1, HBA1, PPP1CA, OLA1, SCRIB, AHSA1, MIF, TPP2, H2AC21, MYL12A, SKP1, SLC39A14, RPLP1, CHMP6, PRKDC, BCAS2, GSPT1, AK2, RPS15A, ATP2B4, RHOG, RPL21, HINT1, CYB5B, COPA, RPS24, CAPZB, NUDC, CNPY2, CYCS, TPM4, MITD1, RPL7, SLC16A3, DDX17, EDIL3, HSPA9, SCARB2, ARHGAP1, RAP2C, PSMB3, SF3B3, CACYBP, BAG2, PCBD1, AP3S1, ARPC3, COX4I1, CUTA, MAPRE1, CLU, GNB1, UGGT1, PSAP, AP1S1, RPL17, RAB2A, PTPA, MRPL44, ARF1, CSNK2B, AKR1B1, PVR, PPP2R1A, CHMP1B, VPS35, KRT9, MTHFD1, CHMP1A, RRAS, YWHAH, PEBP1, ATP6V1A, PRDX5, HSP90B1, CTSC, NPEPPS, GNG5, PLSCR3, PLEC, CAPN2, CD276, TUFM, PSMA1, TUBB4A, DTYMK, U2AF1, DDB1, CHMP5, ACO1, SDC4, SURF4, LAMTOR3, CD81, ADH5, ETF1, STX7, SH3BGRL, PTBP1, TUBA1A, RPS11, MCTS1, RTRAF, ARHGDIA, SLC1A4, IPO5, HYOU1, ABCC1, DUSP3, CTSD, PRPSAP2, ARF6, SEC13, SLC44A2, COPZ1, GFPT1, PDCD6IP, ILF2, PPIB, EEF1G, NIT2, PHB2, HSPA1B, SNRPA, ABI1, PAICS, PPIA, TUBB, SCARB1, REEP5, PIN1, TSPAN4, ATP6AP2, EIF3K, YWHAB, UBE2M, CCT4, RAB5A, ITGB1, VAMP3, USP14, PRPS1, DYNLL1, RAB10, RPS28, PPP1R7, CTNND1, NARS1, PSMD7, DCTN3, TSN, TUBB2B, IPO4, RPL38, EIF3G, TMED2, BLVRB, PCMT1, TMEM109, DNAJB1, BTF3, HSPE1, HNRNPA3, ITPA, AK1, COTL1, SRC, AP2S1, TRAPPC6B, RAB23, PCNA, ISG15, LAMTOR1, PSMD14, RAB7A, CD82, TSPAN9, AHNAK, PFKL, SNU13, SDCBP, RHOV, CDC37, POTEE, NONO, ETFB, GNAI3, TPD52L2, ACTG1, RPS12, FLNA, SNRPD3, LSM2, COX5A, RPS25, ACOT7, STAT3, MACROH2A1, RPLP0, AP1G1, ENO1, MYL3, RDX, IQGAP1, RNPEP, RPS23, RPL28, STUB1, NDFIP1, SNX2, PSMA2, UXS1, NME1, DAD1, RPL30, PSMA7, PHB1, DBI, PTMA, SRP72, EIF4E, PRC1, SQSTM1, SLC25A6, PSMD1, TNPO3, APRT, PPP2CA, VDAC1, CYFIP1, RAB1A, PFKP, KARS1, PRMT1, KIF5B, THBS1, MTAP, BCAP31, ARPC4, PPP1CC, SNX3, FLOT2, BLVRA, TGM2, ARPC5L, PTTG1IP, PSMC6, SLC7A5, GNA13, PLS3, CST3, YWHAZ, MVP, DHX15, BROX, SPR, LYPLA1, IST1, MYO1E, PPP1CB, PLXNB2, KPNA6, RHOA, HSD17B10, EIF2S1, AP2A1, PSMD5, RPS27, PSMA4, RHEB, XPO1, SSB, EEF1D, RPL29, HNRNPF, VTA1, PTGES3, ACTR1B, ADRM1, KRAS, TINAGL1, TUBG1, STMN2, APOB, KRT1, TWF1, LSM3, GRHPR, VPS37B, PYGB, NAP1L1, ITGA6, EIF3C, DCD, EIF3E, AP2B1, SAR1B, RANBP1, PEPD, HEXB, CD59, RPS27L, NANS, YKT6, MYL6, RPL34, ACLY, ACTN4, LAMB1, COPB2, PSME2, ADSL, PSMD12, RTN3, DSP, PFDN4, DUT, RPS18, H2BC21, ACTR3, TPD52, ITGA3, KLHL17, LNPEP, NPM1, NHERF1, PLOD3, DDX1, PSMD10, SCP2, PSMD3, IPO9, HLA-A, GRB2, SPTAN1, EIF3F, STAT1, GLRX3, RPL31, AKR1A1, YES1, CTSA, RPN2, USP5, HNRNPR, PCBP2, ARF5, YARS1, SRP9, TBCB, DYNLRB1, COMMD10, CNDP2, TRIM28, CD109, ATP5PO, TGFBI, ARPC2, TMED4, COL6A1, VPS25, ATP5MF, PURA, IFITM3, EIF3B, RPS27A, ATP6V0D1, PDIA3, DECR1, PRNP, DMD, NRAS, RPL36, ECHS1, COL6A3, ZC3HAV1, ALDH9A1, SRSF3, DYNC1H1, GNB4, CTPS1, SYPL1, NAPA, ACP1, TMED7, COPG1, MELTF, LMNA, CAD, MTPN, RAC1, YWHAE, AGRN, RPS7, ICAM1, DDX5, CPNE1, PTP4A2, ATP1B1, SORD, ADK, MARCKSL1, AKR7A2, MSN, NMT1, WASF2, ALDH7A1, LAPTM4A, PSMB6, HADH, GALK1, CBR1, GNAI2, VPS26A, SPTBN1, CDC42, COPS7B, SCAMP2, KRT19, GSTP1, TNC, ATP2A2, CALR, PAFAH1B1, NUDT21, MYO1B, TARS1, COMT, EFHD2, PRDX3, CD44, ASNS, EIF4H, SHROOM3, GNAS, ARL3, PDIA4, CORO1C, MISP, PPIF, GDI2, SRSF1, FN1, UBE2V1, NACA, PMVK, GNB2, SRSF9, LDLR, DYNLT1, BASP1, RAB6A, PABPC1, S100A6, TLN1, FASN, TPI1, IARS1, PRKCSH, RALB, CNN2, VIM, PPP2R2A, RBMX, GNG12, BANF1, KIF14, RPS8, EIF3A, PFAS, MCM3, ARL8B, HNRNPK, ARPC1B, HEBP1, GLTP, M6PR, RAB1B, LRRC47, RAB5C, VCP, PSME3, AHCY, PFDN1, TPT1, LAMA1, RPL13, RTCB, LGALS3, CD151, RAB11B, HLA-B, ACTR1A, PGRMC2, PRDX1, RPL7A, C1QBP, FTL, NUBP2, RTN4, RUVBL2, SFPQ, SHMT2, NUMA1, NAXE, MYDGF, MFGE8, AP2A2, RAB11A, SSBP1, CCT3, VARS1, PDXK, PSMC5, NPLOC4, PSMC4, PLIN3, RPS16, LAMC1, HSPA4, RPS6, PKM, ST13, CCT6A, ACTC1, PSMD11, H3-3A, ITGB5, ARF4, PSMB7, ELOB, SNAPIN, RAP1A, GART, EHD1, PRSS2, LAMTOR2, GNA11, RAB35, RPN1, RPS17, ACSL4, PSMD6, GPI, RPL9, SLC4A7, KIF23, EEF1A1, QDPR, CANX, BLMH, CCT7, ARL6IP1, RPSA, RAB5B, DNAJB11, CLTA, TALDO1, SLC29A1, ALDH16A1, PSAT1, DNAJC5, CAP1, LRRC57, PLP2, CHP1, ESYT1, TKT, RPL35, RAP1B, RPL10, SLC25A5, FLII, POLR2H, RPL18A, ACTL6A, EXOSC4, SERINC1, FLNB, RPS15, CORO1B, PSMD8, SNRPF, TRIM25, AIMP1, ITGAV, PRSS23, RACK1, RAN, POP1, SCAMP1, ARL2, CAND1, EIF3M, EIF1AX, DNM1L, PACSIN2, TNPO1, LASP1, GANAB, TARDBP, MAGOHB, PSME1, ATP5ME, EZR, NPM3, SCAMP3, CNP, HNRNPA1, ALDOC, ACAT2, RPL10A, ITM2B, B2M, S100A10, RARS1, CSTB, TRIM23, SEC23A, MATR3, TMED9, MOB1A, ANXA7, WARS1, VBP1, OSTF1, DDT, EPHA2, RPLP2, CAPZA1, AHCYL1, PRSS3, MYO1C, CROCC, CFL1, SLC3A2, PLOD1, APEX1, CAB39, HSPA5, F11R, FKBP4, MYH9, SRM, PYCR3, COPS4, HNRNPL, EIF5A, GGCT, NPTN, SUB1, SCAMP4, HSP90AA1, PRDX4, SOD2, SYNGR2, RPS4X, MYH10, SAR1A, GSTM3, BZW1, CLIC4, SLIRP, SH3BGRL3, MYADM, HSPA8, SNRPG, ANXA5, RSU1, SND1, SERPINH1, COPS8, LAMP2, GNAQ, UBA1, MVB12A, NAMPT, RANGAP1, EFTUD2, PSMB1, DIP2B, LYN, RPS3, ERP29, PAK2, TFRC, FLOT1, PHPT1, DHX9, EEF2, CS, PPIL1, HSP90AB1, PPA1, PRMT5, RPL22, IGF2BP3, RRAS2, TRAPPC3, ADAM9, EPRS1, EIF3D, HNRNPH1, CLTC, NUCB1, SOD1, TPM3, ARL1, STRAP, COL18A1, CTNNB1, NCSTN, MDH1, PSMA5, SNRPD1, UGP2, DNAJA1, NUP205, PSMB2, GOT2, HMCN2, SNAP23, NIBAN2, SNX6, CASK, EEF1B2, GLOD4, RPL26, PRKAR2A, ATP6V1E1, MDH2, VCL, PDCD5, PRPF19, HINT2, DLG1, SLC12A2, PFDN5, MYOF, EBF2, FABP5, CYSTM1, ATP5MG, FDPS, CSNK2A1, LMNB1, SLC25A3, BMP1, CAPN1, CYRIB, YWHAQ, SFN, TAGLN2, LGALS3BP, EIF1, PHGDH, UBE2N, MAT2A, VPS28, BOLA2, EIF2S3, TSPAN14, KRT18, HSPA6, TPR, H2AX, RP2, DSTN, PGLS, PSMC1, SLC25A11, RPS3A, CAPNS1, UBE2V2, DNAJA2, NME2, ARRDC1, AIMP2, RPL37A, FERMT2, PFN2, CLIC1, HNRNPU, DERA, HNRNPD, RAB39A, TBCA, ITGA2, PSMB5, DDX39B, ATP1A1, VPS29, ADAM10, ARCN1, RRM1, RPL23, TMED10, CD46, SYNCRIP, LAMTOR4, DARS1, RPL18, GSTO1, GNPNAT1, STX4, HADHB, ABRACL, NCKAP1, MT-CO2, RPS9, RPS14, BSG, PSMD4, STMN1, CMPK1, ATP6V1G1, EIF3H, RACGAP1, RAB18, VAT1, YBX1, FAM3C, CAV1, PARK7, ALCAM, XRCC5, VAPA, TXNRD1, RPS5, EIF4A2, PTPRF, GSS, RAP2B, SUGT1, PSMD2, SLC44A1, ETFA, RAC2, PSMA6, ESD, ERBIN, GMPS, GLO1, DCXR, OSTC, ATP2B1, PGD, SUMO2, GSTK1, PFDN2, STOML2, PDCD6, CYB5R3, DBN1, EIF3L, SRSF10, NUCLEOLIN, GMFB, ATIC, TTYH3, MAP2K1, GET3, ATP6V1B2, RPL15, PGRMC1, TCP1, S100A11, MAGEE1, GOLGA7, KPNB1, LAMB2, IDH1, TOLLIP, PGAM1, MYH14, RPA3, EIF2AK2, SLC1A5, DNPH1, RHOC, APOM, SET, PXDN, DAG1, DPYSL2, RAB21, MARCKS, SLC2A1, RNH1, HSPG2, NID2, LRRC59, ANXA11, LSM5, EIF4G1, FSCN1, CD47, RPL6, MED30, SEC24C, UBR4, KPNA2, PRDX6, COPS3, RPL14, ACTN1, ATP1B3, DCTN1, COL12A1, SF3B1, PAFAH1B3, UBE2L3, TUBB6, STIP1, RPL35A, EIF3I, RPL11, PYGL, HNRNPH3, GCN1, RPL8, RPS2, HPRT1, RAB14, SRP68, TTN, RALA, APMAP, AP1B1, S100A16, TXNDC17, UBE2D3, ARPC5, VWA1, IPO7, PAFAH1B2, RPS21, GNAI1, SBDS, TUBA1B, H2AC18, STK26, RPS10, EIF4A1, DYNC1I2, DDX3X, TUBB4B

Column: oncotarget-07-86999-s009.xlsx-geneInfo_particle_number_signed-Associated_Gene_Name
Caption: a dendrogram [56]. Modules were then correlated to vesicle secretion patterns across the panel (**Supplementary Table S8**)
Genes (1087): ATP6V1B2, SLIRP, GANAB, UTRN, ABI1, SCARB2, FIS1, CHMP4B, RUVBL1, LARS1, ATP6V0D1, NID1, GNB2, HSPA5, PCBP1, GLTP, VWA1, LAMA5, RALA, SNX2, ATP5PO, FARSA, RUVBL2, TAGLN2, ANXA6, ACTR3, SNU13, PSMA2, GNAS, FSCN1, EHD1, ADRM1, RALB, PCBD1, H4C1, COPZ1, ARPC2, GRB2, NPM3, KRT2, EIF3D, YES1, H2AC18, SH3BGRL, SNRPB, ARL2, COPS4, AP1S1, RPLP1, ACTR1A, AK1, PRKCSH, SMS, PARK7, CD151, DYNC1H1, GOLGA7, COX4I1, DLG1, COPS8, YWHAB, PEF1, RBMX, TUBB6, TGFBI, AKR7A2, GNAQ, HRAS, HSD17B10, CTNNA1, SCP2, EIF3F, PRDX6, PRDX5, TSPAN14, SOD2, DCD, TRAPPC6B, ARCN1, LNPEP, SDCBP, PCNA, H3C1, ITGB1, PGD, AHNAK, TPD52L2, SURF4, DNAJC5, BAG2, GLOD4, MAP2K1, STK26, MTHFD1, ARRDC1, PRDX1, LAP3, CBX3, PSMD4, NDRG1, ACTG1, HNRNPA1, EPB41L2, SKP1, PSMD11, TRIM23, TUFM, PICALM, KPNA4, EPRS1, PLEC, EBF2, MDH2, ACTN4, HADHB, KIF23, TXNRD1, YWHAG, RACGAP1, MRPL44, ARL8B, SFPQ, WARS1, POP1, LAMTOR1, ACTR1B, RPS27A, PLOD1, DCTN1, ATP5F1A, CD276, TSN, SUGT1, EFTUD2, RPS15, LIN7C, NPTN, PPA1, CDC42, KIF14, HSPH1, GET3, NRAS, EIF3H, TSPAN6, PPP1CB, CANX, SLC7A1, SRSF3, UBR4, PDCD6IP, COMMD3, ADAM9, CFL2, H2AX, KPNB1, ARHGDIA, DMD, CSTB, HNRNPD, SRP72, PSMD6, DTYMK, CLTA, HSPG2, CLTC, NUTF2, SRC, VPS28, CAPN1, BUB3, ACLY, VPS29, RAB11A, DYNLL1, SCRIB, VCP, GNAI2, NAPA, RTRAF, ITGA6, PFAS, PFKL, LSM2, EIF3K, RPS24, RPL13, PRC1, PLS3, CCT5, MAT2A, LMNB1, MAGEE1, NPEPPS, LYPLA2, RHOV, CAD, RPL28, RRAS2, ST13, SRP14, PSMD1, PRNP, SH3BGRL3, KRT19, RPS18, CTNND1, PGLS, ARL3, NAMPT, SEC24C, EFHD2, SNRPD2, BMP1, LSM3, HPRT1, HNRNPU, RPL22, DDOST, GNB1, ALDH9A1, SYNCRIP, SLC2A1, EIF2S3, S100A11, ITGAV, PSMA7, PA2G4, PDIA3, ENO1, MYO1C, DSTN, BCAP31, PRDX2, COMMD9, RAN, RAB23, DCTN2, MTPN, MYH10, NQO1, HNRNPH1, TMED10, YWHAQ, GSTP1, PLOD3, SRP68, RPS14, DDX39B, RAB39A, TFG, PPP2R1A, PSMA6, TRMT112, APOE, RPS28, PFN1, XRCC6, GNAI3, RPS3A, ESYT1, TKT, PSAP, ELOB, TAX1BP3, KRT18, PHB1, RPL12, KIF5B, RPS23, ARPC1B, DDB1, RPS9, PKM, RPL14, PRKAR1A, CFL1, PRPF19, S100A13, MATR3, LGALS3, PPP1CA, PSMC1, PSMD8, STRAP, TUBG1, SLC44A1, ACTBL2, CSNK2B, TMED4, CHMP5, PGRMC1, RPL34, ITGB5, TPM4, SHMT2, CYRIB, PRDX4, PHF5A, LAPTM4A, PTGFRN, MSN, RAB6A, NAP1L1, S100A16, GGCT, RTN4, ERBIN, CDC37, PLXNB2, EXOSC4, NHERF1, ACO1, GMFB, RPL10, IARS1, FKBP1A, SCAMP3, LOXL2, RPS16, H2AC6, IDH1, SAR1B, RPL26, CNP, PSMA3, EIF6, GCN1, PRKAR2A, MARCKS, DDX1, CHP1, DNM1L, PAICS, CD9, SSB, TXNDC17, DSP, ALDH16A1, MAPK1, CYFIP1, PFN2, RPL17, YBX1, RPS12, HNRNPC, IPO9, MED30, NME2, RPSA, ADH5, BLVRB, GSS, DDX17, LAMP1, RHOA, ITGA3, SQSTM1, F11R, ATP6V1G1, SLC25A3, GNG5, PSMD2, MYH9, BLMH, ACOT7, MTAP, BANF1, CMPK1, HSP90B1, HSPA4, EIF3L, PSMC6, GRHPR, SLC1A5, HNRNPK, PFKP, GALK1, PTPA, M6PR, RPL6, CAP1, VIM, RPL32, CCT4, ANXA11, GNA11, PDCD10, FDPS, SLC25A11, EEF1D, ABRACL, DDX3X, PRPSAP2, ACTN1, EEF1E1, PSMC4, ALDH7A1, CTSC, MT-CO2, SLC7A5, DAG1, PRMT5, OSTF1, SERPINH1, RPL11, SDC4, HSPB1, CORO1B, TUBB4B, TPR, MACROH2A1, VPS37B, CCT8, DAD1, HNRNPM, GLIPR2, TNPO1, SH3GL1, PGAM1, RPL7, RNPEP, KLHL17, EIF5A, RHEB, TCP1, ALCAM, RAB13, DBI, PDCD6, SCAMP2, COPS3, AHCY, COL6A3, TUBB, ALDOC, SFN, S100A8, CCT7, NARS1, PSMB5, GSN, G6PD, PFDN2, SLC12A2, EIF3A, SND1, PSMC2, CS, SRM, DNAJA2, CNDP2, AK2, RBBP4, AARS1, SET, RPS15A, AHCYL1, CACYBP, SPTAN1, STOML2, RAP1A, ADK, SRP9, ERH, ALDOA, LGALS3BP, VBP1, STXBP3, SNAP23, COPG1, SSBP1, PRSS3, MYL3, ITM2B, COL6A1, PACSIN2, ABCE1, EGFR, PRMT1, PVR, EIF3E, SNRPD1, RAC1, EIF3C, TIMP2, ARF6, MYOF, DYNC1LI1, HSPA9, PTP4A2, RAP2C, MVP, GAPDH, EIF1, CLU, PDIA6, COPE, EIF1AX, PGRMC2, GPI, RPL18A, ATP5MF, GOT2, HMGB1, TRAPPC3, AKR1A1, PPIF, CD47, FAM3C, ETFA, KRAS, EEF1B2, UGGT1, WASF2, DNAJB11, AP2A2, RANBP1, FTH1, TBCA, CDK1, CD59, TPP2, ATP5ME, PYGL, CBR1, HINT1, PRKDC, SEC31A, SLC44A2, UBE2L3, RTN1, IGSF8, ATP2B1, EIF4A1, MAGOHB, RPL23A, FASN, ESD, PHB2, RPS3, PAFAH1B1, B2M, TPI1, UBA1, PCBP2, SLC25A6, PSMB3, HYOU1, PSMB7, SGTA, TLN1, APEX1, PYGB, CD109, TXN, PTTG1IP, TUBA1B, RAB2A, CNPY2, SLC29A1, MYL12A, H2AZ2, COMMD10, RAB8B, CORO1C, PSMD10, RAB1B, UBE2N, BZW1, PPIB, GSTK1, ARHGAP1, SAR1A, NME1, PPP2R2A, LAMB2, MITD1, CYCS, RPLP2, YWHAH, PSMD12, SUB1, OTUB1, ARPC5L, GNAI1, LAMTOR2, CTNNB1, HUWE1, CHMP6, PCMT1, STUB1, S100A10, UGDH, GNA13, TTYH3, ARF5, CCT3, RPL38, VAPA, SNX3, MVB12A, GSTO1, DERA, ANXA5, APMAP, KPNA6, PSME1, CAND1, APOB, BROX, TBCB, TWF1, HSP90AB1, ATP6V1A, RPL10A, CAPZB, STMN2, HNRNPA2B1, HEBP1, FLNB, ITPA, CSE1L, PTBP1, COMT, LAMP2, RPS27, RAB8A, DCTN3, COPB2, P4HB, DPYSL2, ITGA2, TMEM109, LGALS1, C1QBP, KRT1, PHPT1, ABCC1, GLO1, KARS1, CROCC, H3-3A, ATP6V1E1, CD46, TALDO1, SNRPG, RPN1, SNRPE, EEF1G, PRPS1, SRI, RAB11B, PSMA4, COTL1, IPO7, HADH, STOM, ELOC, SLC1A4, RAB1A, RAB35, UBE2V2, VTA1, NUBP2, RPL31, RPS11, CARHSP1, H2BC21, AKR1B1, UBE2V1, CAB39, GNG12, TUBB4A, SF3B1, RAB5C, UGP2, BSG, CYB5R3, LASP1, HPCAL1, PFDN1, SOD1, RPL21, RPL7A, RPN2, CHMP1A, TUBA4A, CD63, NAP1L4, EPHA2, APRT, HSPE1, ATP5F1B, HSPD1, RTCB, NUP205, GFPT1, GLRX3, PLSCR3, XPO1, SLC16A1, RANGAP1, LAMB1, ACSL4, LRRC59, LAMA1, SEC13, HNRNPA3, PLP2, NT5E, MPZL1, TARS1, TUBA1A, SNRPF, ILF2, DYNLRB1, PSMG1, ACP1, HBA1, HLA-B, PSMB2, SNX6, COPB1, DYNC1I2, REEP5, VAMP8, RNH1, CD82, CTSD, TMED2, VPS35, ARPC3, ANXA2, VAMP3, ACAT2, ATP1B1, VCL, CAV1, ARPC4, ETF1, BCAS2, PEBP1, PRDX3, GNB4, CTPS1, ACTR2, TOLLIP, ATP5MG, SLC25A5, HLA-A, RPL8, UXS1, MAPRE1, LAMC1, MYL6, MCTS1, RPS17, EIF3B, JUP, STIP1, VAT1, CPNE1, PFDN5, MARCKSL1, ACTL6A, ATP2B4, VDAC1, NPM1, RTN3, VDAC2, ADSS2, RPL27A, TPM3, CST3, YWHAZ, RPS4X, CAPZA1, CAPZA2, LDHB, COL18A1, STAT1, RAB10, RPL30, NUDT21, KRT9, SNAPIN, NPLOC4, DNAJA1, PSMD3, RP2, USP14, SHROOM3, TUBB3, SRSF1, LYN, NDFIP1, LYPLA1, PSMB6, ARL6IP1, LDHA, RPLP0, SCAMP4, RACK1, PPIA, MDH1, OLA1, CASK, G3BP1, AP2S1, RPS19, TNPO3, LRRC57, CD44, FLNA, PGM1, DDT, VPS25, TMED9, THBS1, SF3B3, PURA, FLOT1, SNRPD3, ANXA7, CUTA, PHGDH, NCKAP1, NACA, MYO1B, PAFAH1B2, PRSS23, RPS25, CLIC1, PSME2, SCARB1, VPS4B, HSPA1B, POTEE, NONO, HNRNPH3, TUBB8, TPT1, ARF4, CLIC4, SUMO2, NCSTN, CHMP1B, ERP29, NAXE, RAP1B, EIF4E, PPP1CC, RPL24, ECHS1, PXDN, RPL35A, ETFB, LAMTOR4, EIF3M, CALM1, AIMP1, IST1, SYPL1, FABP5, PSMD13, QDPR, MFGE8, EIF4A3, RPL37A, CPNE3, HNRNPF, TUBB2B, RPL27, SORD, RPL13A, PGK1, STMN1, APOC3, TINAGL1, ATIC, DNAJB1, HSPA6, COPA, ELAVL1, MOB1A, S100A6, DBN1, VASP, TUBA1C, U2AF1, FERMT2, UBE2M, KATNAL2, MYADM, LRRC47, NUDC, PSMC3, IQGAP1, DYNLT1, NMT1, PDCD5, NUCLEOLIN, BOLA2, FH, EIF3G, FLOT2, TSPAN9, EIF2S1, EHD4, RPL36, XRCC5, DHX9, PARP1, ASNS, RPL4, NUCB1, LDLR, RAB5B, CD81, RPL18, TNC, PPIL1, ITGA5, LAMTOR3, RPL3, HNRNPL, NIBAN2, WDR1, HSP90AA1, UBE2K, RARS1, SEC22B, ACAT1, FKBP4, RPS13, ACTB, ICAM1, HMCN2, IPO5, UBE2D3, PSMD5, CSRP1, EIF5, DHX15, EIF3I, PLIN3, COPS7B, FN1, HTRA1, RHOG, SYNGR2, AGRN, PEPD, PPP1R7, CYSTM1, PSMA1, DDX5, RPL9, RAB7A, SCAMP1, PSMA5, MISP, RSU1, SLC39A14, RRAS, CAPNS1, SRSF10, CCT2, NANS, PYCR3, RPS10, ANXA1, ARF1, MYDGF, CIT, SLC16A3, RHOC, SEC23A, PLSCR1, RPS8, EEF1A1, SPTBN1, H3C15, ACTC1, ATP1B3, CSNK2A1, DIP2B, HNRNPR, HEXB, PSMD14, ATP1A1, RAB5A, VARS1, AP1G1, RPS2, LMNA, EEF2, HSPA8, IFITM3, CHMP2A, RPS20, PDXK, TTN, GART, DDX6, TSPAN4, CAPN2, PSME3, RPS26, COL12A1, ANXA4, SSR4, MIF, YWHAE, RDX, ARPC5, RPS6, ADSL, FTL, RRM1, APOM, GDI2, EIF2AK2, YKT6, POLR2H, RPA3, PAK2, BLVRA, LRPPRC, PRSS2, PABPC1, SLC4A7, MYH14, PSMC5, SPR, GSR, RPS7, PTGES3, RPS5, PPP2CA, RPL5, EZR, CALR, DARS1, CYB5B, SNRNP200, USP5, PFDN4, SLC3A2, KPNA2, AHSA1, AP3S1, RPL23, MYO1E, RAB14, PAFAH1B3, PSMB4, DCXR, AIMP2, PDIA4, H2AC21, RAB18, S100A9, IMPDH2, TSG101, AP2M1, RPL15, RAB21, PMVK, PSMB1, CCT6A, AP2B1, SF3B6, PTMA, GNPNAT1, TFRC, AP2A1, PSMD7, ADAM10, YARS1, ATP6AP2, RAB22A, RAP2B, STX4, SERINC1, RPS21

Column: oncotarget-07-86999-s004.xlsx-Common-Unnamed_2
Caption: (dotted line) and tissue-specific proteins identified across the nine histological origins represented. See also **Supplementary Table S3**
Genes (211): RPL17, HSPA1B, DSTN, KRT2, IMPDH2, RALB, RPS8, RPS14, TUBB3, ARF1, ATIC, VPS29, HSP90AB1, CCT7, RTN4, TUBB, PKM, NRAS, TPM4, HSPD1, P4HB, SNRPD1, ANXA5, RPLP0, PSMB2, RPS11, ANXA2, H2AZ2, RPS5, PSMD3, YWHAZ, RPSA, RAC1, SLC1A5, HLA-A, IQGAP1, TAGLN2, RHOG, TPI1, HSPA6, RAB8A, NAMPT, TUBA1B, PPIA, LDHB, ARHGDIA, MVP, CCT6A, CAPNS1, MYH9, SEC22B, PPP2R1A, ACTG1, PGK1, ARF6, CCT4, H2AC6, CAD, HNRNPK, CDC42, CFL1, RPS3, RPS12, VIM, RPL23, RAN, CALM1, TUBB4B, RPL11, FLNA, CCT2, LDHA, MYL3, HSPB1, RPS10, GSTP1, UBE2N, HNRNPH1, EEF2, CCT5, G6PD, PSMC6, TKT, WDR1, MDH2, HNRNPF, RAB1B, NPM1, CLIC4, PDCD6, RPS18, EEF1G, PTGES3, GNAI3, COPZ1, PSMC5, SLC3A2, EEF1E1, RPS3A, CAP1, RHOA, RAB2A, RAB1A, H3C15, CLTA, PCBP1, GNB4, NAP1L1, RAP1B, EEF1A1, RPL5, RAB5C, EIF4A1, BSG, LGALS3BP, HSP90B1, HRAS, ITGB1, ALDOA, PSMC3, CLTC, HSPA4, RPS19, RPL30, TCP1, UBA1, FASN, GAPDH, TFRC, ACTB, EIF5A, TUBB8, CCT8, VCP, KRT1, ANXA1, RPS16, RPS27A, UBE2D3, PSMA2, ARPC3, NME2, ACTC1, RAB6A, GNB1, ARPC4, HSPA5, GNAI2, HSPA8, H2BC21, HNRNPU, HSP90AA1, RPL12, CD81, SNRPD3, SSBP1, POTEE, KRT9, PRDX1, ENO1, GDI2, RAB11B, APRT, PPP1CA, RPS17, RPS15A, ATP5F1B, SYPL1, PCBP2, CLIC1, H4C1, ATP1A1, RAB14, PRDX6, KPNB1, PHB1, RPLP2, MSN, DYNC1H1, ARF4, CD59, RAB7A, EEF1D, FN1, PRSS2, TUBA1C, VAMP3, FLNB, H2AC18, PDCD6IP, RPS7, EZR, RPL22, ATP5F1A, KPNA6, RPS20, PSME2, TLN1, CCT3, PFN1, RPLP1, MYL6, RPL24, PSMC1, ACTBL2, PSMD2, PSMC2, ACLY, RAB10, MYL12A, NUCLEOLIN
